Paper: PMC10002496
Source: Rummagene, which extracts columns of genes from supplementary tables. Genes are given as human symbols even where the study used another organism, and not in the table's order.

Column: ijms-24-04556.nxml--Unnamed_1
Caption: 25 most down-regulated and up-regulated DEGs in resolved vs. never-lesional epidermal and dermal compartments (**Table 1**)  The 25 most down-regulated and up-regulated DEGs in epidermal and dermal compartments. The 25 most down-regulated and up-regulated DEGs in resolved vs. never-lesional were sorted according to their FC. Abbreviations: DEG, differentially expressed genes; FC, fold of changeGene SymbolSPRR4ATP12ACST6SPRR1ACRCT1MSMBKRT34GJB4RNF222CTSVKRTAP3-2KRT33APLA2G2FSLC15A1KRT31RPP21TRIM39-RPP21SPRR1BB4GALNT2CASP1P2BPIFCKRT38LIPKCARD18PCSK1N
Genes (18): CYP4B1 KLF9 WNT2 PKIB TMEM256 HOXB2 CIMAP1C CACNA2D1 SAMHD1 SLC47A1 PELI2 IKZF2 LRRC8C LIF KLHL11 FHL1 RCAN2 TPPP

Column: ijms-24-04556.nxml--Unnamed_3
Genes (17): FAM25C IGFBP2 AQP5 IL38 AKR1B10 LGR6 FAM25G FABP5 GPR15LG CRNN ENTPD3 KRT2 CCN6 ELOVL3 STAC2 WNT5A PYDC1

Column: ijms-24-04556.nxml--Unnamed_6
Genes (24): LIPK SLC15A1 RPP21 CTSV ATP12A SPRR1A SPRR1B KRT33A CRCT1 B4GALNT2 KRTAP3-2 BPIFC PCSK1N SPRR4 KRT34 PLA2G2F TRIM39-RPP21 KRT31 MSMB CARD18 RNF222 CST6 KRT38 GJB4
